Source: Rummagene, which extracts columns of genes from supplementary tables. Genes are given as human symbols even where the study used another organism, and not in the table's order.

Genes (31): FGF21, CIDEC, SEMA7A, MIF, ADCY8, CYP19A1, PCP2, FABP5, ALOX5, SCD, SCD5, MOGAT1, SREBF1, CD47, CIDEA, CSPG5, PNPLA3, LPIN2, ITPR1, ACOT4, PCP4, VEGFA, NR2F1, FAS, SHH, APOC3, ACSL4, ABCA1, CYP7B1, PLIN2, APOA5
Column: DataSheet_1.docx-1-Unnamed_0

Paper: PMC11099308
